Paper: PMC8506541
Source: Rummagene, which extracts columns of genes from supplementary tables. Genes are given as human symbols even where the study used another organism, and not in the table's order.

Column: atm-09-17-1372.nxml--Cancer-related_gene
Caption: seemed to have prognostic influence, the multivariate Cox regression model did not reach significance (**Table 3**)  Gene mutations and alterations in the group of recurrenceAPCWTmutTP53KRASNRASBRAFPIK3CASMAD4SMAD3SMAD2ERBB4
Genes (10): APC, BRAF, ERBB4, KRAS, NRAS, PIK3CA, SMAD2, SMAD3, SMAD4, TP53
